Paper: PMC9898911 (part 9 of 12)
Gene lists read by software from the paper's tables and supplementary files (Rummagene). Names were converted to human gene symbols, whatever the organism studied; row order is not kept.

Column: 12915_2023_1516_MOESM9_ESM.xlsx-Tumor-Gene_name
Caption: and showed the number of common and unique proteins in all conditions (Additional File **9**)  Additional file 9: Table 6. List of proteins in the Venn diagram representing proteins in the Tumor, Fresh, Frozen and FrozenCell tumoroids conditions
Genes (2410): A1BG, AARS1, AASDHPPT, ABAT, ABCC1, ABCC11, ABCE1, ABCF1, ABCF2, ABHD11, ABHD14A, ABHD14B, ABHD16A, ABI3BP, ABLIM1, ACAA1, ACACA, ACAD11, ACAD8, ACAD9, ACADL, ACADM, ACADS, ACADSB, ACADVL, ACAN, ACAT1, ACAT2, ACBD3, ACE, ACLY, ACO1, ACO2, ACOT6, ACOT9, ACOX1, ACP2, ACP3, ACSF2, ACSL1, ACSL3, ACSL4, ACSL5, ACSM4, ACSM5, ACSS1, ACSS2, ACTBL2, ACTG1, ACTN1, ACTN4, ACTR10, ACTR1A, ACTR1B, ACTR2, ACTR3, ADA, ADAM10, ADAMTSL4, ADAR, ADD1, ADD3, ADH4, ADH5, ADIRF, ADK, ADO, ADPGK, ADPRS, ADRM1, ADSS2, AEBP1, AFDN, AFG3L2, AFP, AGA, AGL, AGO1, AGO2, AGPS, AGR2, AGRN, AGT, AHCY, AHNAK, AHSA1, AHSG, AIFM1, AIMP1, AIMP2, AK1, AK2, AKAP12, AKAP13, AKR1B1, AKR7L, ALAD, ALB, ALCAM, ALDH16A1, ALDH18A1, ALDH1A1, ALDH1A3, ALDH1L1, ALDH3A2, ALDH3B1, ALDH4A1, ALDH6A1, ALDH7A1, ALDH9A1, ALDOA, ALDOC, ALOX15, ALOX15B, ALPL, AMBP, AMDHD1, AMDHD2, AMPD2, AMPD3, ANGPTL2, ANK1, ANK2, ANK3, ANKFY1, ANP32A, ANPEP, ANXA1, ANXA11, ANXA2, ANXA3, ANXA4, ANXA5, ANXA6, ANXA7, ANXA8L1, ANXA9, AOC3, AP1B1, AP1M1, AP1S1, AP2A1, AP2A2, AP2B1, AP2M1, AP3B1, AP3M1, APBB1, APEH, APEX1, API5, APMAP, APOA1, APOA4, APOB, APOBR, APOC1, APOC3, APOE, APOH, APOO, APPL1, APRT, ARAF, ARAP1, ARCN1, ARF4, ARF6, ARFGAP1, ARFGAP2, ARFGAP3, ARFGEF1, ARFIP1, ARFIP2, ARHGAP1, ARHGAP18, ARHGAP4, ARHGAP45, ARHGDIA, ARHGDIB, ARHGEF12, ARHGEF2, ARL1, ARL6IP5, ARL6IP6, ARL8B, ARMCX3, ARPC1A, ARPC1B, ARPC2, ARPC3, ARPC4, ARRB1, ARSA, ARVCF, ASAH1, ASNS, ASPH, ASPN, ASPSCR1, ATAD3A, ATG4B, ATG7, ATIC, ATL3, ATOX1, ATP13A1, ATP1A1, ATP1B1, ATP2A2, ATP2B1, ATP2B4, ATP5F1A, ATP5F1B, ATP5F1C, ATP5F1D, ATP5MG, ATP5PB, ATP6AP1, ATP6V0A1, ATP6V0D1, ATP6V1A, ATP6V1B2, ATP6V1D, ATP6V1E1, ATP6V1H, ATXN2L, AUH, AUP1, B3GAT3, BAG3, BAG6, BAIAP2, BAK1, BAX, BCAM, BCAT1, BCAT2, BCHE, BCKDHB, BCKDK, BCS1L, BDH1, BGN, BID, BLMH, BLVRA, BLVRB, BMP2K, BOLA2B, BPGM, BPI, BPNT1, BRK1, BSG, BST1, BTD, BUB3, BZW1, BZW2, C1QB, C1QBP, C1R, C1S, C2, C3, C4BPA, C5, C5orf34, C7, C8A, C8B, CA1, CA2, CA9, CAB39, CAD, CALB2, CALD1, CALHM1, CALR, CAMK2D, CAMLG, CAND1, CANT1, CANX, CAP1, CAPG, CAPN1, CAPN2, CAPNS1, CAPS, CAPZA1, CAPZA2, CAPZB, CARD19, CARHSP1, CARMIL1, CARS1, CASK, CASP6, CAST, CASTOR1, CAT, CAV1, CAVIN1, CAVIN3, CBFB, CBR3, CBR4, CBS, CC2D1A, CC2D1B, CCAR1, CCAR2, CCDC124, CCDC22, CCDC47, CCDC93, CCP110, CCT2, CCT3, CCT4, CCT5, CCT6A, CCT8, CD109, CD151, CD163, CD177, CD248, CD302, CD34, CD44, CD79A, CD81, CD82, CD9, CD93, CDC37, CDC42, CDC42EP1, CDC50A, CDC73, CDCP1, CDH1, CDH13, CDH3, CDIPT, CDK4, CDK6, CDKN2AIP, CELF1, CEP192, CES5A, CFB, CFH, CFI, CFL1, CGN, CHCHD3, CHDH, CHI3L1, CHID1, CHKB, CHL1, CHORDC1, CHP1, CIC, CKAP4, CKB, CKMT1A, CLDN3, CLEC11A, CLEC14A, CLEC4G, CLIC1, CLIC4, CLINT1, CLPB, CLPX, CLSTN1, CLTA, CLTC, CLU, CLUH, CLYBL, CNBP, CNDP2, CNN1, CNN3, CNOT1, CNOT12, CNOT3, CNP, CNPY2, CNPY4, COASY, COBLL1, COG1, COL12A1, COL14A1, COL15A1, COL16A1, COL1A1, COL1A2, COL3A1, COL4A1, COL5A2, COL6A1, COL6A3, COL6A5, COL7A1, COLEC12, COLGALT1, COMMD2, COMMD4, COMMD5, COMMD9, COMT, COMTD1, COPA, COPB1, COPB2, COPE, COPG1, COPG2, COPS2, COPS3, COPS4, COPS7A, COPS8, COQ6, CORO1A, CORO1B, CORO1C, CORO7, COX4I1, COX5A, COXFA4L2, CP, CPA4, CPD, CPN2, CPNE2, CPNE3, CPOX, CPQ, CPSF1, CPSF2, CPSF3, CPSF6, CPT1A, CPT2, CRABP2, CRIP2, CRK, CRKL, CRNKL1, CROT, CRYAB, CRYBG1, CRYL1, CRYM, CS, CSDE1, CSE1L, CSF1R, CSNK1A1, CSNK1G1, CSNK2A1, CSNK2B, CSPG4, CSRP1, CST6, CSTB, CSTF1, CSTF2, CTBP1, CTBP2, CTH, CTNNA1, CTNNA2, CTNNB1, CTNNBL1, CTNND1, CTPS1, CTPS2, CTSA, CTSB, CTSC, CTSD, CTSL, CTSS, CTSZ, CTTN, CUL1, CUL2, CUL3, CUL4A, CUTA, CWC15, CWC27, CYB5R1, CYB5R3, CYBB, CYBC1, CYBRD1, CYC1, CYP1B1, CYP27A1, CYP2J2, CYP2R1, CYP4F22, CYRIB, DAD1, DAG1, DARS1, DAZAP1, DBN1, DBNL, DCAF1, DCAF8, DCLK1, DCN, DCPS, DCTN1, DCTN2, DCTN3, DCTN4, DCTPP1, DCXR, DDAH1, DDAH2, DDB1, DDHD2, DDO, DDOST, DDT, DDX1, DDX17, DDX19A, DDX21, DDX23, DDX27, DDX39A, DDX39B, DDX3X, DDX46, DDX47, DDX5, DDX6, DECR2, DEK, DERL1, DES, DGAT1, DHODH, DHRS1, DHRS13, DHRS7, DHX15, DHX36, DHX58, DHX9, DIAPH1, DIP2B, DIS3, DKC1, DLAT, DLD, DLG1, DLST, DMBT1, DMD, DNAJA1, DNAJB1, DNAJB11, DNAJB2, DNAJC10, DNAJC11, DNAJC13, DNAJC6, DNASE1L1, DNASE2, DNM1, DNM1L, DNM2, DNMT1, DNPEP, DOCK1, DOCK7, DOCK9, DOHH, DPEP1, DPM1, DPP3, DPP4, DPP7, DPT, DPY19L3, DPYD, DPYSL2, DPYSL3, DRG2, DSC1, DSG2, DSP, DSTN, DTNA, DYNC1H1, DYNC1I2, DYRK1B, DYRK3, DYSF, ECE1, ECH1, ECHDC1, ECHDC2, ECHS1, ECI1, ECM1, ECPAS, EDC4, EDIL3, EEA1, EEF1B2, EEF1D, EEF1E1, EEF1G, EEF2, EEF2K, EEFSEC, EFCAB8, EFEMP1, EFEMP2, EFHD2, EFL1, EFTUD2, EGFR, EHD1, EHD2, EHD4, EHMT2, EIF2B2, EIF2B4, EIF2S1, EIF2S2, EIF2S3, EIF3A, EIF3B, EIF3D, EIF3E, EIF3F, EIF3I, EIF3K, EIF3L, EIF3M, EIF4A1, EIF4A2, EIF4A3, EIF4B, EIF4EBP3, EIF4G1, EIF4G2, EIF4H, EIF5A, EIF6, ELANE, ELAVL1, ELL, ELMO1, ELMO2, ELMO3, ELOB, EMC1, EMC2, EMD, EMILIN1, EML2, EML3, EML4, ENAH, ENDOD1, ENO1, ENO2, ENPEP, ENPP1, ENTPD3, EOGT, EPB41L2, EPCAM, EPHB3, EPHX1, EPHX2, EPM2AIP1, EPPK1, EPRS1, EPS15, EPS8, EPS8L1, EPS8L2, EPX, ERAP1, ERC1, ERGIC1, ERGIC3, ERH, ERLEC1, ERLIN1, ERLIN2, ERMP1, ERO1A, ERP29, ERP44, ESD, ESRP1, ESYT1, ESYT2, ETF1, ETFA, ETFB, ETFDH, ETHE1, EVPL, EWSR1, EXOC1, EXOC2, EXOC3, EXOC4, EXOC5, EXOC6B, EXOC7, EXOSC10, EXOSC2, EXOSC3, EXOSC6, EZR, F11, F12, F13A1, F2, F9, FAAH, FABP3, FABP4, FAF2, FAH, FAM114A1, FAM120A, FAM162A, FAM234A, FAM91A1, FARP1, FARSA, FARSB, FASN, FAT2, FBL, FBLIM1, FBLL1, FBLN1, FBLN2, FBLN5, FBN1, FBN2, FBP1, FBXL8, FBXO2, FBXO3, FBXO7, FCSK, FDPS, FDX1, FDXR, FECH, FERMT2, FERMT3, FETUB, FGA, FGB, FGG, FGL2, FH, FHL1, FHL3, FHOD1, FIS1, FKBP10, FKBP11, FKBP15, FKBP1A, FKBP4, FLII, FLNA, FLNB, FLNC, FLOT1, FMOD, FMR1, FN1, FN3KRP, FNDC1, FOCAD, FOLH1, FOLR1, FSCN1, FTH1, FUBP1, FUBP3, FUCA1, FXR1, G3BP1, G6PD, GAA, GABPA, GAL3ST2, GALE, GALK1, GALK2, GALNS, GALNT2, GALNT6, GALT, GANAB, GAPVD1, GARIN1B, GARS1, GAS6, GATAD2B, GBA1, GBE1, GBF1, GBP6, GC, GCAT, GCLC, GCN1, GDA, GDI1, GDI2, GDPD3, GEMIN5, GET3, GFM1, GFPT1, GFRA1, GFRA2, GFUS, GGH, GGT6, GHDC, GHITM, GIPC1, GIT1, GIT2, GK, GLB1, GLB1L, GLG1, GLO1, GLRX3, GLUD1, GLUL, GMDS, GMFB, GMIP, GMPPA, GMPPB, GMPS, GNA13, GNAI2, GNAI3, GNAQ, GNAS, GNB1, GNE, GNG12, GNL1, GNS, GOLGA2, GOLGA3, GOLGA5, GOLGB1, GOLPH3L, GOLT1B, GON7, GORASP2, GOSR1, GOT1, GOT2, GP1BB, GPD1L, GPD2, GPHN, GPI, GPLD1, GPNMB, GPRC5C, GPRC5D, GPS1, GPX1, GPX3, GRB2, GRB7, GRHPR, GRIPAP1, GRN, GRWD1, GSDME, GSK3A, GSK3B, GSN, GSR, GSS, GSTK1, GSTO1, GSTP1, GTF2I, GUK1, GUSB, GYS1, GZMB, H2AC18, H6PD, HACD3, HACE1, HACL2, HADH, HADHA, HADHB, HAPLN1, HAPLN3, HARS1, HAT1, HBB, HCFC1, HCLS1, HDAC6, HDDC3, HDGF, HDHD3, HDLBP, HECA, HELZ2, HEXA, HEXB, HGS, HGSNAT, HIBCH, HIP1, HIP1R, HK1, HK2, HLA-DQB2, HM13, HMCN1, HMG20A, HMGB1, HMGCL, HMOX1, HMOX2, HNRNPA2B1, HNRNPA3, HNRNPAB, HNRNPC, HNRNPD, HNRNPDL, HNRNPF, HNRNPH1, HNRNPH2, HNRNPH3, HNRNPK, HNRNPL, HNRNPLL, HNRNPM, HNRNPR, HNRNPU, HNRNPUL1, HNRNPUL2, HOOK3, HPCAL1, HPRT1, HRG, HS1BP3, HSD17B10, HSD17B12, HSD17B4, HSDL1, HSDL2, HSP90AA1, HSP90AB1, HSP90B1, HSPA12B, HSPA1L, HSPA4, HSPA5, HSPA8, HSPA9, HSPB1, HSPB6, HSPB8, HSPBP1, HSPD1, HSPE1, HSPG2, HSPH1, HTATIP2, HTRA1, HUWE1, HYI, HYOU1, IARS1, IARS2, ICAM1, ICAM3, IDE, IDH1, IDH2, IDH3A, IDH3B, IDH3G, IDUA, IGBP1, IGF2R, IGFALS, IGFBP2, IGFBP3, IGFBP4, IGFBP5, IGFBP6, IGFBP7, IGSF3, IKBKB, IL33R, ILF2, ILF3, ILK, ILKAP, IMMT, IMPA1, IMPDH2, INTS10, INTS2, IPO4, IPO5, IPO7, IQGAP1, IQGAP2, IRAK4, IRF3, ISG15, ISLR, ITGA1, ITGA2B, ITGA3, ITGA5, ITGA6, ITGA7, ITGAM, ITGAV, ITGB1, ITGB2, ITGB4, ITIH1, ITIH3, ITIH4, ITIH5, ITM2B, ITPR1, ITPR3, IVD, IVNS1ABP, JCHAIN, JMJD7, JPT2, JUP, KANK2, KANK3, KARS1, KCNAB2, KCTD12, KDM1A, KDSR, KERA, KHDRBS1, KHSRP, KIAA1217, KIAA2013, KIF13B, KIF5B, KNG1, KPNA3, KPNA4, KPNB1, KRAS, KRT14, KRT18, KRT86, KTN1, L2HGDH, LACTB2, LAD1, LAMA1, LAMA3, LAMA4, LAMB1, LAMB2, LAMB3, LAMC1, LAMC2, LAMP1, LAMP2, LAMTOR5, LANCL1, LAP3, LARP1, LARS1, LAS1L, LASP1, LBP, LCP1, LDAH, LDHA, LDHB, LDLR, LEMD2, LETM1, LGALS1, LGALS3, LGALS8, LGALS9, LGALSL, LGMN, LHPP, LIG3, LIMA1, LIMD1, LIN7C, LIPA, LIPE, LLGL1, LLGL2, LMAN1, LMAN2, LMCD1, LMNA, LMNB1, LMNB2, LMO7, LNPEP, LONP1, LONP2, LOXL2, LOXL3, LPCAT2, LPP, LRBA, LRG1, LRP1, LRPAP1, LRPPRC, LRRC40, LRRC47, LRRC59, LRRC8A, LRRFIP1, LSG1, LSM1, LSM3, LSM8, LSP1, LSR, LSS, LTA4H, LTBP2, LTBP4, LTF, LUC7L3, LUM, LYN, LYZ, M6PR, MACF1, MACROD1, MACROH2A1, MAGT1, MAMDC2, MAN2A1, MAN2B1, MAN2C1, MANBA, MAOA, MAP1B, MAP1S, MAP2K1, MAP2K3, MAP3K20, MAP4, MAP4K4, MAPK1, MAPK14, MAPKAPK3, MAPKAPK5, MARCKS, MARK3, MAT2A, MAT2B, MATN2, MATN4, MATR3, MAVS, MBLAC2, MBOAT7, MCAT, MCCC1, MCCC2, MCM2, MCM3, MCM4, MCM6, MCM7, MCU, MDH1, MDH2, ME1, ME2, MECP2, MECR, MELTF, MEMO1, MET, METAP2, METTL26, MFAP2, MFAP5, MFGE8, MFN2, MGAM, MGAT1, MGLL, MGP, MGST3, MICAL1, MIEN1, MIOX, MKRN2, MLEC, MME, MMP14, MMP2, MMP8, MMP9, MMRN2, MMS19, MNDA, MOGS, MON2, MOXD1, MPEG1, MPI, MPO, MPRIP, MPST, MRC1, MRC2, MRI1, MROH1, MRPL39, MRPL4, MRPS27, MRPS34, MRPS9, MSH2, MSN, MT-CO2, MTA2, MTAP, MTARC2, MTCH1, MTCH2, MTDH, MTHFD1, MTHFD1L, MTM1, MTMR6, MTMR9, MTOR, MTX1, MVP, MYBBP1A, MYEF2, MYG1, MYH10, MYH11, MYH14, MYH7, MYH9, MYL10, MYL6, MYL9, MYLK, MYO1B, MYO1C, MYO1D, MYO5B, MYO6, MYOF, MZB1, NAA10, NAA15, NAA25, NAALADL2, NAE1, NAGA, NAGK, NAGLU, NAMPT, NANS, NAP1L1, NAP1L4, NAPA, NAPRT, NARS1, NASP, NAT10, NBAS, NBEAL2, NCBP1, NCCRP1, NCK1, NCKAP1, NCKAP5, NCKIPSD, NCLN, NCOA5, NCSTN, NDOR1, NDRG1, NDRG2, NDUFA10, NDUFA12, NDUFA13, NDUFA2, NDUFA9, NDUFB10, NDUFB4, NDUFB7, NDUFB8, NDUFC2, NDUFS1, NDUFS2, NDUFS3, NDUFS8, NDUFV1, NDUFV2, NECTIN2, NECTIN4, NEDD4, NEK9, NELFB, NES, NFIB, NFKB1, NFKB2, NFS1, NHERF1, NHERF2, NIBAN1, NIBAN2, NID1, NID2, NIPSNAP1, NIPSNAP2, NIT1, NIT2, NLRX1, NME1, NME2, NMRAL1, NMT1, NNT, NONO, NOP2, NOP56, NOP58, NPC1, NPEPL1, NPEPPS, NPM1, NQO1, NRM, NRP1, NRP2, NSDHL, NSF, NSFL1C, NSUN2, NT5C2, NUB1, NUCB1, NUCB2, NUCLEOLIN, NUDC, NUDCD1, NUDT21, NUDT3, NUMA1, NUP107, NUP155, NUP160, NUP188, NUP205, NUP35, NUP43, NUP54, NUP93, NUP98, NXN, OAS1, OAS2, OAS3, OAT, OCIAD1, OGA, OGDH, OGFR, OGN, OGT, OLFM4, OLFML1, OLFML3, OPA1, OPTN, OS9, OSBPL5, OSBPL8, OSGEP, OSTF1, OTUB1, OVCA2, OXCT1, OXSR1, P2RX7, P3H1, P3H3, P4HA1, P4HB, PA2G4, PAAF1, PABPC1, PABPN1, PACSIN2, PACSIN3, PADI2, PADI3, PAFAH1B1, PAFAH1B2, PAFAH1B3, PAICS, PAK2, PALLD, PALM, PALM2AKAP2, PALS2, PAPSS1, PARK7, PARP1, PARP12, PARP14, PARP3, PARP6, PARVA, PAXX, PBDC1, PBRM1, PBXIP1, PC, PCBD1, PCCA, PCCB, PCDH12, PCK2, PCMT1, PCOLCE, PCYOX1, PCYOX1L, PCYT1A, PDCD4, PDCD6, PDCD6IP, PDF, PDGFRB, PDHA1, PDHB, PDIA3, PDIA4, PDIA5, PDIA6, PDK3, PDLIM1, PDLIM3, PDLIM4, PDLIM5, PDP1, PDS5A, PDXDC1, PDXK, PEA15, PEBP1, PECAM1, PELP1, PEPD, PEX11B, PFAS, PFKL, PFKM, PFKP, PGAM5, PGD, PGGHG, PGK1, PGLS, PGM1, PGM2, PGM3, PGM5, PGRMC1, PGRMC2, PHB1, PHB2, PHF5A, PHLDB1, PHLPP2, PHPT1, PI16, PI4K2A, PI4KA, PIGK, PIGR, PIGS, PIN1, PIP, PIP4K2C, PIR, PITHD1, PITPNA, PITRM1, PKN1, PKN2, PKP3, PLA2G4A, PLA2G7, PLAA, PLAT, PLBD1, PLBD2, PLCB3, PLCD1, PLD2, PLD3, PLEC, PLEK, PLEKHA6, PLG, PLIN3, PLIN4, PLOD1, PLOD2, PLOD3, PLPBP, PLRG1, PLS3, PLSCR1, PLSCR3, PLSCR4, PLTP, PLXNB2, PM20D1, PML, PMM2, PMPCA, PMPCB, PMVK, PNKP, PNMT, PNN, PNP, PNPO, PODN, POFUT2, POGLUT3, POLDIP2, POLDIP3, POLR1B, POLR2A, POLR2B, POLR2H, POR, PORCN, POSTN, PPA1, PPAT, PPFIA1, PPFIBP1, PPIA, PPL, PPM1A, PPM1F, PPOX, PPP1CB, PPP1CC, PPP1R12A, PPP1R13L, PPP1R1B, PPP2R1A, PPP2R2A, PPP2R5D, PPP2R5E, PPP3CB, PPP4C, PPP4R1, PPP5C, PPP6R2, PPP6R3, PPT1, PRCP, PRDX1, PRDX2, PRDX3, PRDX4, PRDX5, PRDX6, PREB, PRELP, PREP, PRICKLE2, PRKAA1, PRKAR1A, PRKAR2A, PRKAR2B, PRKCD, PRKCI, PRKCSH, PRMT1, PRMT5, PRMT7, PRNP, PROC, PROCR, PROM2, PROS1, PRPF19, PRPF31, PRPF6, PRPF8, PRPS1, PRPSAP1, PRRC1, PSAP, PSAT1, PSIP1, PSMA1, PSMA2, PSMA3, PSMA5, PSMA6, PSMA7, PSMB1, PSMB10, PSMB2, PSMB3, PSMB4, PSMB5, PSMB6, PSMB9, PSMC1, PSMC2, PSMC3, PSMC4, PSMC5, PSMD1, PSMD11, PSMD12, PSMD13, PSMD14, PSMD2, PSMD3, PSMD4, PSMD5, PSMD7, PSMD8, PSMD9, PSME1, PSME2, PSME3, PSME4, PSMF1, PSPC1, PSPH, PTBP1, PTER, PTGES2, PTGFRN, PTGIS, PTGR1, PTGR2, PTGR3, PTK7, PTMA, PTPA, PTPN1, PTPN11, PTPN12, PTPN23, PTPN6, PTPRC, PTPRF, PTPRK, PTPRZ1, PUF60, PVR, PXDN, PYCR1, PYCR3, PYGB, PYGL, PYROXD2, QARS1, QKI, QPCTL, QSOX1, QSOX2, RAB10, RAB11FIP1, RAB14, RAB18, RAB21, RAB27A, RAB2A, RAB34, RAB35, RAB3GAP1, RAB3GAP2, RAB3IL1, RAB43, RAB4A, RAB4B, RAB5A, RAB5B, RAB5C, RAB6A, RAB7A, RAB8A, RAB8B, RABAC1, RABEP2, RABEPK, RABGGTA, RABIF, RAC1, RACK1, RAD21, RAD23A, RAD23B, RAD50, RALY, RAN, RANBP1, RANBP2, RANBP3, RAP1B, RAP1GDS1, RARS1, RASA1, RASA4B, RAVER1, RBBP4, RBM10, RBM12, RBM14, RBM15, RBM25, RBM3, RBM39, RBM47, RBM8A, RBMX, RBP4, RBPJ, RCC1, RCC1L, RCC2, RCN1, RCN3, REL, RELA, RELL1, REPS2, RETN, RFTN1, RHOA, RHPN2, RILPL1, RING1, RIOX2, RIPK3, RNASE4, RNASEL, RNF170, RNF213, RNH1, RNLS, RNPEP, RO60, ROCK2, RPAP1, RPE, RPL10A, RPL12, RPL13, RPL13A, RPL14, RPL15, RPL18, RPL18A, RPL19, RPL21, RPL22, RPL23, RPL23A, RPL24, RPL27, RPL27A, RPL3, RPL30, RPL35, RPL5, RPL6, RPL7, RPL7A, RPL8, RPL9, RPLP0, RPLP2, RPN1, RPN2, RPRD1B, RPS10, RPS11, RPS12, RPS13, RPS14, RPS15A, RPS18, RPS2, RPS20, RPS21, RPS28, RPS3, RPS3A, RPS4X, RPS5, RPS6, RPS7, RPS8, RPSA, RRAS, RRAS2, RRBP1, RRM1, RRP12, RRP9, RTCA, RTCB, RTN4, RTRAF, RUFY1, RUSF1, RUVBL1, RUVBL2, S100A1, S100A11, S100A12, S100A13, S100A14, S100A16, S100A8, S100A9, SACK1H, SACM1L, SAFB2, SAMD9L, SAMHD1, SAMM50, SARDH, SARNP, SARS1, SART1, SART3, SBDS, SBNO2, SBSPON, SCAMP2, SCAMP3, SCARB2, SCCPDH, SCEL, SCLY, SCPEP1, SCRIB, SCRN2, SDHA, SDHB, SEC11A, SEC11C, SEC13, SEC14L4, SEC16A, SEC22B, SEC23A, SEC23B, SEC23IP, SEC24A, SEC24B, SEC24C, SEC24D, SEC31A, SEC61A1, SEC61B, SEL1L, SELENBP1, SELENOM, SELENOT, SEMA3C, SEPHS1, SEPTIN10, SEPTIN11, SEPTIN2, SEPTIN7, SEPTIN8, SEPTIN9, SERBP1, SERPINA1, SERPINA3, SERPINA5, SERPINB1, SERPINB10, SERPINB5, SERPINB8, SERPINB9, SERPINC1, SERPIND1, SERPINE2, SERPINF1, SERPINF2, SERPING1, SERPINH1, SET, SF1, SF3A1, SF3A3, SF3B1, SF3B2, SF3B3, SFN, SFPQ, SFXN1, SFXN3, SGSH, SGTA, SH3BGRL, SH3BGRL3, SH3BP1, SH3GLB1, SH3GLB2, SHBG, SHMT1, SHMT2, SHPK, SHTN1, SIAE, SIGLEC1, SIGMAR1, SIPA1, SIRT5, SKIC2, SKP1, SLC12A2, SLC12A9, SLC1A5, SLC25A1, SLC25A10, SLC25A11, SLC25A12, SLC25A13, SLC25A20, SLC25A24, SLC25A3, SLC25A4, SLC25A5, SLC27A3, SLC27A4, SLC29A1, SLC2A4, SLC30A7, SLC3A2, SLC44A1, SLC45A2, SLC4A1, SLC4A1AP, SLC75A1, SLK, SLPI, SLTM, SMARCA2, SMARCA4, SMARCA5, SMARCC2, SMARCD2, SMARCE1, SMC1A, SMC3, SMPDL3A, SMTN, SMU1, SMUG1, SNAP23, SNAPIN, SND1, SNRNP200, SNRNP40, SNRNP70, SNRPA1, SNRPD1, SNRPD2, SNRPD3, SNRPG, SNTB1, SNTB2, SNU13, SNX12, SNX18, SNX2, SNX27, SNX3, SNX4, SNX6, SOAT1, SOD1, SOD2, SOD3, SORBS1, SORBS2, SORBS3, SORT1, SPAG9, SPARC, SPINT1, SPNS1, SPO11, SPON1, SPR, SPRYD4, SPTA1, SPTAN1, SPTB, SPTBN1, SPTBN2, SQOR, SQSTM1, SRBD1, SRC, SREK1, SRI, SRP68, SRPRA, SRPRB, SRPX, SRRM2, SRRT, SRSF1, SRSF10, SRSF2, SRSF3, SRSF7, SRSF9, SSB, SSH3, SSR4, SSU72, ST13, ST14, ST3GAL1, ST6GAL1, STAB1, STAG1, STARD10, STAT1, STAT2, STAT3, STAT5A, STAT6, STAU1, STIM1, STIP1, STK10, STOM, STOML2, STRAP, STRN, STRN3, STT3A, STT3B, STUB1, STX16, STX4, STX7, STXBP2, SUB1, SUCLA2, SUCLG2, SUGT1, SULT1A1, SUMO1, SUN1, SUN2, SUOX, SUPT16H, SUPT5H, SUPT6H, SURF4, SUSD2, SVIL, SWAP70, SYNCRIP, SYNE2, SYNE3, SYNJ2BP, SYNM, SYNPO, SYNPO2, SYTL1, SYVN1, TAGLN, TAGLN2, TAP1, TAPBP, TARDBP, TARS1, TARS2, TAX1BP3, TBC1D9B, TBCA, TBCC, TBCD, TBCE, TBL1X, TBL2, TBX19, TBXAS1, TCAF2, TCEA1, TCERG1, TCF25, TCIRG1, TCOF1, TCP1, TECR, TEP1, TES, TEX10, TF, TFPT, TFRC, TGFB1I1, TGFBI, TGFBR3, TGM2, THADA, THBS1, THBS2, THBS3, THBS4, THOC6, THOP1, THRAP3, THUMPD1, THY1, TIMM10B, TIMM29, TIMM44, TIMM8A, TIMM8B, TIMP1, TINAGL1, TJP1, TJP2, TJP3, TKFC, TKT, TLN1, TLN2, TM9SF1, TM9SF2, TM9SF3, TM9SF4, TMED2, TMED4, TMED5, TMED7, TMED9, TMEM256, TMEM33, TMEM43, TMEM91, TMLHE, TMOD2, TMPO, TMT1A, TMTC3, TMX1, TNC, TNFAIP2, TNPO1, TNPO3, TNRC6B, TNS1, TNS2, TNS3, TNXB, TOM1, TOM1L2, TOMM22, TOMM70, TOP1, TOP2B, TOR1AIP1, TPBG, TPD52L2, TPI1, TPM1, TPM3, TPM4, TPMT, TPP1, TPP2, TPR, TPT1, TRA2A, TRA2B, TRADD, TRAP1, TRAPPC11, TRAPPC3, TRIM29, TRIM47, TRIM56, TRIOBP, TRIP10, TRIP12, TRIP4, TRMT1, TRRAP, TSLIG3B, TSN, TSSC4, TST, TSTD1, TTC38, TTLL12, TTR, TUBA4A, TUBB, TUBB4B, TUBB6, TUBGCP3, TUFM, TWF1, TWF2, TXNDC5, TXNL1, TXNRD1, TXNRD2, U2AF1, U2AF2, U2SURP, UBA1, UBA2, UBA3, UBA6, UBA7, UBE2K, UBE2L6, UBE2M, UBE2O, UBE2V1, UBE2Z, UBE3C, UBE4A, UBL4A, UBQLN1, UBR4, UBR5, UBTF, UBXN1, UBXN4, UCHL3, UCHL5, UFD1, UFL1, UGDH, UGGT1, UGP2, UMPS, UNC45A, UPF1, UPF2, UPP1, UQCR10, UQCRB, UQCRC1, UQCRC2, UQCRFS1, UQCRH, UQCRQ, UROD, USO1, USP10, USP14, USP24, USP39, USP4, USP47, USP5, USP9X, UTRN, VAMP3, VARS1, VASN, VASP, VAT1, VCAN, VCL, VCP, VCPIP1, VDAC1, VDAC2, VIL1, VIM, VNN1, VPS11, VPS13C, VPS18, VPS26A, VPS26B, VPS26C, VPS28, VPS29, VPS33A, VPS35, VPS45, VPS4B, VPS51, VTN, VWA1, VWA8, VWF, WARS1, WASF2, WASHC4, WASHC5, WASL, WDFY1, WDR1, WDR11, WDR13, WDR18, WDR26, WDR43, WDR45, WIPF1, WLS, XAB2, XDH, XPNPEP1, XPO1, XPO4, XPO7, XRCC5, XRCC6, XRN2, YARS1, YARS2, YBX1, YBX3, YES1, YWHAB, YWHAE, YWHAG, YWHAH, YWHAQ, YWHAZ, ZC3HAV1, ZFPL1, ZNF185, ZNF326, ZNF428, ZPR1, ZYX
